Paper: PMC3459808
Gene lists read by software from the paper's tables and supplementary files (Rummagene). Names were converted to human gene symbols, whatever the organism studied; row order is not kept.

Column: 1471-2350-13-35-S1.xls-targets-gene_symbol
Caption: restriction of the output to four out of six databases in the case of miR-**1**  Additional file 1List of predicted target genes common in 4 out of 6 DBs. The table shows a list of predicted target genes of miR-103, miR-107, miR-1306. These target genes are either listed in AlzGene DB and target gene of at least one miRNA or target gene of at least two miRNAs (column 3). Beside the gene symbol the Entrez GeneID is given  Click here for file
Genes (150): ABCA1, ABHD2, ADAM10, ADAM7, AJUBA, AMOT, APH1A, AQP11, ARHGAP5, ARNT, ARPC2, ATL2, BACH2, BCLAF3, BDNF, BMX, BSDC1, BTG2, C2orf42, CACNA2D1, CACNB2, CAPZA2, CCNE1, CDK5R1, CDK6, CELSR2, CHD1, CHEK1, CHRNA3, CHRNA4, CLCN5, COBLL1, COX15, CPEB3, CPNE6, CREBRF, CXCL12, CYP19A1, DCAF5, DCBLD2, DCUN1D4, DICER1, DLL1, DNAJC28, DSC1, DVL1, EIF4B, EIF5, ENSA, ESR1, ESRRA, EXOC5, FAM81A, FBXW7, FOXJ2, FRYL, FSTL4, GALNTL6, GNA11, GPATCH8, HPCAL1, IGF1, IGF1R, IHH, JAKMIP2, KIF21A, KIF23, KLHL6, LDLR, LRP1, LRP2, LRP8, LRRN3, MECP2, MED26, MFN2, MTMR4, MTUS2, MYB, MYH9, N4BP1, NAV2, NEDD9, NF1, NOTCH2, NOVA1, NR4A3, NTRK2, OTUD4, PCGF5, PDE3B, PELI2, PER3, PIK3R1, PLAG1, PLCB1, PLS3, PPARD, PPARGC1A, PRKAB2, PRKG1, PTH, RAB11FIP2, RAI14, RANGRF, RASSF5, RBM24, RGS4, RNF38, RUNX1T1, RXRA, SAP130, SCN1A, SCN2A, SEPTIN3, SEPTIN8, SH2D2A, SH3GL2, SIPA1L2, SLN, SNRK, SNX3, SPINK5, SPRED1, ST8SIA3, SYNDIG1, SYNJ1, TANC2, TARBP2, TBC1D19, TDG, TGFBR3, TLK1, TNFRSF1B, TSPAN8, UBE4A, UMOD, UPF2, USF3, USO1, VAMP1, VCP, WASHC4, WNT3A, YTHDC1, YWHAH, ZBTB10, ZC3H12B, ZKSCAN1, ZNF449
